Gene lists read by software from the paper's tables and supplementary files (Rummagene). Names were converted to human gene symbols, whatever the organism studied; row order is not kept.

Genes (31): ARHGAP1, AXIN2, AXL, BCL2, CCND1, CCNE2, CD44, CDK4, CDK6, CREB1, DLL1, E2F3, E2F5, GTPBP1, HK1, HK2, LDHA, LEF1, LRP6, MET, MTA2, NANOG, PDGFRA, PDK1, SIRT1, SIRT6, SNAI1, SOX2, WNT1, WNT3, YY1
Column: oncotarget-05-872.nxml--Direct_Target
Caption: miR-34 family binds to the 3'-UTRs of genes such as CDK4 and CDK6 [50, 5**1**]  miR-34 Targets list in CancerCDK4CDK6CCNE2CCND1c-MYCN-MYCE2F5CREBE2F3DLL1Notch-2YY1PDGFRABCL2SIRT1SurvivinAXIN2METAXLFra-1SNAILCD44ARHGAP1NANOGSOX2Notch-1LDHAIMPDHHK1HK2GP1PDK1SIRT6WNT1WNT3LRP6β-CateninLEF1MTA2

Paper: PMC4011589
